Gene lists read by software from the paper's tables and supplementary files (Rummagene). Names were converted to human gene symbols, whatever the organism studied; row order is not kept.

Genes (7): CD14, CD40, CD69, CD80, CD83, CD86, ITGAX
Column: cells-11-03659.nxml--Ligand
Caption: Bergisch-Gladbach, Germany. Surface marker expression was investigated by incubating the cells with fluorochrome-conjugated antibodies (**Table 1**)  Antibodies used in this studyHLA-A,B,CCD40HLA-DRCD69CD45RACD80CD86CD11CCD25CD83CD14

Paper: PMC9688260
